Source: Rummagene, which extracts columns of genes from supplementary tables. Genes are given as human symbols even where the study used another organism, and not in the table's order.

Genes (939): LMNB1, MTCH2, PTPN18, CDC45, ETV7, KDM5D, KIF18A, DPY30, PDCD10, NELFE, EXOSC9, GEMIN6, TUFM, APOL2, PLXNB3, AURKA, NCSTN, TMEM140, ALDH3B1, CYBB, DLGAP5, IFIT3, NUBP1, SLC1A3, ELK4, TOP2A, HLA-DMA, CASP5, SSNA1, TMED10, PUS3, NCAPD2, F11, PPIB, SERP1, VRK2, SNRPF, DFFA, MSR1, KIF11, LCP2, PIM1, LSM1, DNA2, H4C8, CENPF, RAD51AP1, SLFN12, CASP7, HLA-DOA, H2BC5, GOLM1, EZH2, SAMD9, FCER1G, GPNMB, BORCS8, ERCC6L, MSRB1, HERC5, GAPDH, BST2, HLA-DMB, AIMP2, CCDC69, HMOX1, WWC3, SECTM1, IFI16, CHMP1A, ENTPD2, BTN3A1, SHCBP1, RAB32, SCPEP1, CD38, DRAM1, TAF1B, CDC6, RGS10, CEP55, PRRG4, CENPN, PLCG2, UBE2L6, SMARCD1, SERF2, NEK2, CEP43, SF3B5, GMPR, ETNK1, RPA3, EAF2, LILRB2, ATP11B, H4C11, GNG5, DNAJC2, DDX39A, SLC31A1, PADI1, SLAMF7, PAF1, TMSB4Y, TNIP2, TBC1D2B, SIRPG, GRM3, IFI44L, CCDC15, NDUFS3, MX2, MRPS18B, MRPS16, SPDL1, ZNF593, NEIL3, CMTM6, COPE, PSME3IP1, F2R, CSTF2, GPR18, PLA2G2D, SP110, RPS6KA1, JOSD1, SNRPC, AKR1A1, RBCK1, TIMP1, CDKN2C, LAT2, RIT1, POLR2F, HAUS2, CCT3, TREM1, EXOSC8, XCR1, GEMIN2, ADA, DDX43, FGR, FCGR3B, AIM2, PACSIN3, CTNNBL1, S100A11, BARD1, DENND2D, GSTP1, KNTC1, SDHB, RFC4, PFKFB3, NANS, ORC6, RBBP8, FADD, SDF2L1, PYCARD, COMMD8, SLC16A3, PDPR, TMCO6, TOP1, SCO2, DYSF, MICB, H2AC11, CD80, ALOX5AP, TIPIN, TRIM38, RGS13, MT1X, DNPEP, ATF7IP, FYB1, THEMIS2, CCNA2, GZMA, MCM2, ODF2, AUTS2, CDK2AP2, ZNG1B, KEAP1, TRIM25, ALG5, KMO, MRPL22, DNAJC3, SOD2, LBR, TAF4, SP140L, LGALS9, SLAMF8, NUDT6, HERC6, CSK, OGG1, PSMC4, LAMTOR2, DENND1A, DBI, GMNN, ERH, CDK1, UBE2L5, APOBEC3A, MAGOHB, BIRC5, SGK1, MRPL40, IRF2, OR7C1, NUP37, HJURP, PRKACB, MYCBP, STK39, RAB31, STAG3, MAP3K8, PYHIN1, TAP2, PLEKHO2, KEL, DHX58, PAQR4, APOL3, TMEM156, NLGN4Y, AMD1, P2RY6, GIPC1, INTS7, UTY, LPXN, GPR65, FEN1, CFB, STEAP1B, CHI3L1, DNAJC7, NHERF1, SLA, INTS9, CENPE, NUDT1, CHCHD7, BUD31, NUP93, OAS1, ACTL6A, ZWINT, GINS3, PSMA7, DCLRE1C, SPCS3, MARCHF8, CXCL11, MBNL3, CEP63, GK, H4C3, TBC1D2, NUPR1, CNTRL, CHSY1, IL18BP, NCKAP1L, MTHFS, KATNA1, MTHFD2, GMFG, IFT25, SRBD1, SEMA3B, CSTA, PFDN2, DDX27, H2AC13, CYBA, TNFSF9, CSNK2B, DERL2, BTD, S1PR5, OAS2, FOXM1, RSAD2, FDXR, CLEC4E, SEPHS1, SLC52A2, PLIN3, UBE2J1, RECQL4, JPT1, TEX261, LGALS3, DHRS9, SP140, YIF1A, MIMS2, ATP5F1C, SZRD1, RBL1, TLR8, CHEK1, PLA2G7, TDG, MRPL17, TAP1, NAT1, ETF1, IK, ZFY, IRF1, CASP4, TRIM21, NUSAP1, FGFR1, NPM1, XRCC4, SEC24A, ERP44, SUPT4H1, RTP4, POLA2, NELFCD, C3AR1, DBF4B, IFIH1, TIPARP, PFKFB4, TLN1, GTPBP8, APOBEC3B, NDC80, PTTG1, CKS2, EMD, CEP152, ACOX3, CEP162, TRAIP, C4A, TPP2, IFI27, FNBP1, SNRPB2, GMFB, TRPS1, TMEM86B, MPHOSPH9, XAF1, THNSL2, METTL16, EEF1E1, WIPI1, SLC7A7, S100A7A, FPGS, WASHC5, ADAR, NAMPT, ACP2, ZC3HAV1, SRD5A3, HELLS, EIF1AY, MVP, AKR1B1, MAP6D1, LST1, CLU, CBS, HLA-E, OASL, NOC3L, MTMR14, MVB12B, COPB2, B2M, CCR1, DHRS4, RGS3, CENPA, TFB1M, PRRC1, NCAPG2, TMEM144, PRDX4, FBXO7, GSTO1, GMIP, HMBS, LIMK2, CASP3, APOC1, ADAP1, USP48, USP9Y, SFT2D2, GRWD1, CCR5, HCLS1, E2F8, PTAFR, UBE2C, SETD4, BIK, IGLL5, MR1, TEFM, DCTN2, DAXX, TNFRSF1B, TMEM39B, CDK18, NAA10, MCM3, PDPN, MBD2, PRF1, TFEC, RPS4Y1, UBA7, GCH1, TSHR, ALPK1, BAX, DYRK4, SLC31A2, CXCL10, AURKB, XCL2, MX1, MYO1E, TMED3, BRCA1, PSMB5, PARP12, OR7A5, TYMP, APOL6, SPI1, GPKOW, ISG15, PCK2, FRG1, KIF15, TRIM26, PSMC3IP, ANKRD36, CCT5, FLVCR2, GALNT6, SAR1A, PSMD7, POLE2, NKIRAS2, CCL20, MELK, CCL8, ADGRE2, SPTSSA, C1QB, CLN6, BAK1, RUNX3, HMMR, ZC2HC1C, USP18, C1QA, PRPSAP2, PARVB, SLC11A1, HMGCL, UBE2A, SNRPD3, LYN, NRAS, FAS, CRTAM, PSMB6, ADGRG1, ANXA5, NCAPH, ADAMDEC1, AIF1, NKG7, CENPU, LAP3, TNIP3, ITGAE, DHX8, TRIM22, STAT1, SH3GLB1, TBX21, IL1RN, COTL1, KIF14, MYBL1, TYROBP, IL10RA, TTC38, CXCL9, LILRB3, LAMP2, ADRM1, H2BC9, KIF4A, CD74, KDM7A, HLA-G, VAMP5, GZMK, SLC6A11, TRIM34, LDHC, GLA, IL12RB1, SAR1B, H2AC18, TTF2, IFI44, CCDC93, LY96, TDRD7, TSG101, KIF20B, MAG, CBR1, CALML4, SLC44A1, RAD51, IDH2, PUF60, DNAJC1, TMEM242, RUFY1, KLHL36, DNAJC9, MT2A, CSNK1D, APOBEC3C, SERPINA1, SRGN, ATF7, LSM2, CYB561D2, CTSS, RUNX1, ABCF1, HNRNPA2B1, GMPPA, CDCA4, MRPS33, ERAP2, HDAC11, KNL1, CYP27A1, SULT1C2, TRAFD1, CKS1B, PCNA, EMC7, SLC7A5, CD8B, KIF18B, PARPBP, HLA-DQA1, AGO3, GSTK1, PSRC1, NABP2, DDT, RMI1, SF3B3, CHMP2A, GART, SAT1, ITGAX, FCGR3A, CCRL2, IPO4, PSME1, GTF2H5, FANCL, IFI35, CLEC7A, DHTKD1, NCAPG, ELF4, TLR3, ENTPD1, HAT1, MYD88, HPSE, MCTS1, PLSCR1, LGALS3BP, UGGT1, DOHH, TLR2, HIVEP3, APOBEC3G, NUDT2, PLGRKT, RFXANK, HAMP, RBMX2, IFITM2, NR1H3, SUV39H2, HMGB2, NDUFS7, ACOT13, MAPK1, PPCDC, FANCI, CDT1, SLC13A4, SNRPA, GLB1, AP4E1, PAOX, MED20, MRPS18A, ANAPC10, SNRPD1, BLM, ORMDL2, FAABTP, FGL2, DDB2, IFITM1, CCNE2, STAP1, BTG3, G6PD, RFC2, GSTZ1, OAS3, MRPL23, COMMD4, HSD17B10, DPAGT1, COQ2, STIL, TMED9, ANP32E, TRAPPC4, SEC13, IFIT5, ALG8, DDX11, ZPR1, PSMD14, DECR1, PSAT1, IFIT2, SLC35B1, LSM6, PSMA4, PRR11, H2BC12, EIF4E2, FPR1, SP100, PLAAT2, TXNL4B, RP2, FPR3, EMG1, ATP5MF, IFITM3, EIF4A3, RNF114, IL21R, KCNK10, GINS1, SPATA1, RNASEH2A, ARAP2, MCM7, ADA2, PRDX1, PLAC8, ABHD5, IFIT1, COMT, SERPINB1, MRPS22, ISG20, ZSCAN2, CHST3, ZNHIT1, ATOX1, CENPO, RIPK2, TUBA1C, SLC2A5, SEPTIN4, PSMD8, CAPG, IL18, BTN3A3, ST3GAL5, VDR, DRG1, MRPS28, IFI6, H3C4, GTF2E2, CD5L, S100PBP, CD1D, NIBAN1, HNRNPAB, H2AC8, H1-2, H4C5, RACGAP1, DIP2A, KXD1, FASLG, RER1, EMP3, ATG4A, MRPL42, HIF1AN, FUCA1, HOXA1, RABGAP1L, LRP2, NFKBIL1, LILRB1, VMP1, TSPO, DRAP1, BTK, HS6ST1, VAMP8, MKI67, EMC3, HLA-B, CYTIP, KCNJ10, SMARCAL1, PSMB9, QTRT2, CTSD, AP3S2, DOCK2, DDX21, FCGR2A, MCUB, CMTR1, CLEC4A, ANXA2, DTYMK, CIB1, DDX60, TINF2, WASHC3, PILRA, SCARA3, UFD1, PLAAT4, MDM2, LILRB4, PSMB8, GINS2, DDX3Y, RIGI, AOAH, TXNDC9, MANF, TJAP1, SEC22B, TIMELESS, C2, SOAT1, CCT7, GBP1, CINP, NDUFB7, GCNT1, SMARCD2, IKBKE, KYNU, NFU1, C5AR1, TLR7, SEC61G, TRIM14, HSBP1, GGCX, IRF7, LCP1, GLRX, KPTN, GIMAP4, MTHFD2L, RALY, LILRA2, PARP11, NDUFA13, SIGLEC7, UBD, PLEKHM1, PHF11, CD160, DTL, TSC22D4, GAR1, MTHFD1, COA4, CHMP5, SERPING1, CRELD2, CAP1, BUB1, HIRIP3, WARS1, SEC24C, MAGOH, KLRC4-KLRK1, TYMS, RBM47, IGSF6, E2F3, ATP8A1, RAB8A, CD72, DCXR, LRRC59, USP39, HLA-A, SYT11, TTK, CD86, NMI, SNAPC1, HLA-F, TFIP11, RNASE2, SAP30, CYP2J2, CDCA8, SLC29A3, PSMB3, FAM3A, PSMD13, C1GALT1C1, FUT4, PLK4, RNF40, SEC14L1, TEP1, STK10, LDHA, HLA-DQB1, N4BP1, HLA-C, ASB7, POLQ, CPT2, SQOR, OAZ3, HDAC3, CCNB2, BCAT1, STYXL1, BTN3A2, RBX1, ELL2, TUBB4B, POLA1, KYAT3, CHST12, HIRA, ARPC1B, NDUFC2-KCTD14, CBX5, COMMD9, RNASE6, CHI3L2, DEFB1, MRPL35, TMED1, PBK, CIAO2B, CAPZA1, RRM2, GJC2, FAHD2B, DEPDC1, TUBA1B, TNFSF10, PML, ATP8B3, COQ10B, RAB20, CPT1B, SIGLEC8, PSMB1, SNAP29, MNDA, MRPS18C, GBP2, BCL2A1, CREM, THG1L, PSTPIP2, CSF3R, E2F1, GJB1, CASP1, RAB27A, MCM10, SLC35D2, NADK, EYA3, FBXO5, MRPL13, FAM111A, ITPR2, ECT2, PPP3CC
Column: pgen.1004173.s003.xls-HIV-UPREGULATED

Genes (949): CUL3, JAM2, ZNF263, ANO1, ELAVL2, BIN3, PPFIA4, NR1D2, CNKSR2, CDO1, INSM1, CHRNA7, CEP68, TNFRSF25, RYBP, SNX6, NPY2R, NPEPPS, TRIM44, PRRC2B, SLC3A1, RAP2A, SEMA4F, ARL10, MYO1B, NR3C2, PFKM, NET1, UBE3B, AFDN, IDS, PPP2R2D, PLA2G10, SLC9A6, PPP4R3A, ASTN1, ATP8A2, FGF9, MYH10, TBC1D4, ARHGDIG, RPL13, ITGA7, ZMYND11, JMJD7-PLA2G4B, SUN1, CDC50B, PJA1, LRFN3, NAP1L1, AMPD3, TNMD, SCN2A, RAB3D, SLC7A4, NDFIP1, ACTG2, FILIP1L, CLGN, EPHA3, PNMA1, CYFIP2, PGK1, OCRL, PHACTR1, LAMA3, LMO4, CBFA2T3, ADRA2A, RPS4X, DYNC2H1, DDHD2, GSTA4, PELP1, CAMK1D, PEG10, VIP, STAM, SST, SLC1A1, CCNI, TMEM183A, JCAD, IFT27, ZNF500, MAP3K14, VPS51, ZNF706, KLF11, DIRAS2, ERG, QTMAN, GNL1, EIF4B, MRC1, DLX5, EMCN, SYBU, ADAM20, CASK, GRIK3, TUB, TESPA1, CHMP3, L3MBTL1, ITGA6, CCK, NIPAL2, RHOB, MALL, NMRK1, GDF3, AKT3, KALRN, QPCT, EVC, RPL22, CNOT3, DUSP7, SIN3B, ZFP2, TSPYL1, NBEA, ESRP1, RCVRN, AP3D1, CYTH3, RASGRP2, PCSK2, SRSF6, HOXD3, SALL2, CNTN1, PITPNM3, NPR2, KCNJ8, DCLK1, NECAB3, KRT5, TTC21B, CARS2, SCN9A, CHML, RAB11FIP2, RDX, AHNAK, AKAP7, RAP1GDS1, TXNL1, COL6A1, RPS6, GFRA2, BLK, TIMP3, CASQ2, GABRB2, TAGLN3, PTPRG, SMARCA2, PTEN, MARK1, PPP1CB, GPM6A, RNF146, CLIP3, CACNA2D3, RAB11FIP3, FLRT2, OXR1, ITSN1, USP6, NMNAT2, ITIH4, STS, MAP4, CDK9, ANK2, PVALB, TBC1D9, PRKAR2B, ARSF, SUPT7L, IFT122, PLEC, PPP1R3C, SLIT2, SLIT3, ZNF549, SLC35E2B, GPR27, EGFR, HECW1, RTN3, ZSCAN18, LGR4, ACSL6, GRB7, INPP5A, LDB2, SLC38A1, LRRN3, RAB26, TRPC3, PGM1, BMP4, WFDC1, PKP4, GREB1, GCC2, CDK10, LUC7L2, AKAP11, JAG2, STEAP1, IGFBP3, ACTR1B, TMEM50B, USP47, CACNB3, GFRA1, TWIST1, GPRASP1, PITPNC1, SLC23A3, LTB, PRKAG2, TRAF5, GSPT1, SCN3B, ANKH, CAB39, HS3ST2, F8, ITGA8, TAC3, ANKHD1, MYLIP, RIPOR2, SPARCL1, EIF3L, SV2A, PAIP2B, KIT, PPL, MAP2, MRPS30, MYRIP, CTLA4, CRIP2, FBXO21, KCNV1, GABRA2, ACTC1, HRH1, TLE1, NREP, NRGN, KLKB1, TSEN2, ASPH, PTPN3, GABRB3, PDZRN4, COCH, IL2RA, ITGA1, PJA2, MGST2, SEPTIN11, PTPN14, TOP3B, MYO5A, CDK5R1, MAP3K9, CIRBP, TM9SF3, IER5, CHRNA3, STX1A, PEBP1, FNDC4, SNU13, MAGEH1, FAM234B, PPP1R2, SHANK2, PCDH12, LPCAT4, PMEPA1, FGFR3, PAIP1, METTL17, SLC24A3, KCND2, IL13RA2, ROBO4, PATJ, SLC11A2, PGRMC1, PPP1R15A, P3H2, SPINK2, PDGFC, DZIP1, ABI2, VAPA, DDX42, OPN3, SOX17, ISCU, GLI3, SULT1A2, SETBP1, GPRASP3, ESRRG, SLC18A2, TNFRSF10D, RPL38, NRCAM, CRY2, SLC17A7, ADGRL2, SEMA6D, NPTX1, PCDH7, ADAM22, PDGFRA, RUNDC3B, LHX6, FXYD6, DHRS11, ETS2, ZFP36L2, TSTD2, PELO, GRSF1, GOLGA8A, ACSL3, RPL35A, STAT5B, KITLG, ST13, ARMCX4, PGRMC2, WASF3, TSPYL4, GDF10, RFPL3, CAP2, PLK2, AKAP12, TNRC6B, COX7A1, MDN1, KIAA1549L, ABCG2, CADM3, ZNF385D, ZNF248, LONRF3, SIDT1, THRB, RBP4, PPP3CA, CSDE1, TRMT9B, ENO2, CLSTN3, RUNX1T1, EHD2, FRY, MLXIP, DNASE1L3, CEACAM1, ZNF202, HOXD4, LIN7A, HTT, GUCY1A1, BCL11A, TSPYL2, SUCLG1, LAMB1, THBS1, PPP1R13B, MSL1, MMP16, STAT6, TAF9B, NRN1, RAMP2, CCL21, SPG7, TEC, LYVE1, DACH1, FHL1, ACTN1, ERO1B, FHL2, PFN2, BEGAIN, EEF1A1, GPR176, RPL15, COL4A4, FLT4, TBR1, RPH3A, STAB2, SPOCK2, CACNA2D1, GSTM5, PRDM2, DYNLT3, SMPX, SRSF8, GRIA1, TXK, CBX7, DLGAP4, TTC3, TEK, ADGRF5, CYP46A1, CSGALNACT1, FZD8, DSTN, PITRM1, ADAM9, AHNAK2, PRDX3, BEX3, HS3ST1, ZNF419, CNTNAP2, ZNF329, TCEAL4, MEOX2, RB1CC1, ALDH6A1, TSHZ2, MPPED2, EHBP1L1, LRP1B, CSNK1G3, ENTREP2, ARMCX1, FRS2, EPAS1, PERP, TKTL1, SEMA3G, NECAP1, HOMER2, PORCN, NEFM, CAVIN2, RGS5, SOSTDC1, ZFPM2, DACT1, LAPTM4B, EYA2, CDC37L1, CHST7, KIAA0232, FBXL2, HNRNPA0, PRKAA2, NAALAD2, RAPGEF4, CLDN1, SLC16A2, ECPAS, SNAP25, ROCK2, ELAVL4, NDRG2, KAT2A, KCNB1, PSD3, HSPA1B, ADAM23, TCEA2, CLEC10A, PAM, H2AZ2, DLX6, ARHGAP1, SPATA20, HLF, SV2C, ANKS1A, PDP1, MANSC1, TCEAL2, HIC2, LRRC49, CPE, EEF2, ADAMTS12, SORD, SLC7A10, ANKRD6, SEC23A, EFHC1, WDR6, ME3, PPARGC1A, CA5B, LTBP3, RBFOX2, FBLN1, PRR5-ARHGAP8, SH3GL2, RAB6A, AP3M2, SEC14L3, KANK3, ABCC5, SH3PXD2A, ANKRD55, ZNF154, IL11RA, PYGM, FRZB, RIMS3, SAP18, IRS1, TAF10, DMTN, OCA2, SEZ6L, SUSD4, TSPAN7, NTRK2, CACNA1D, TCEAL1, CKMT2, BCL2, CALCRL, PPFIA2, ACVR1B, SSBP2, NDRG3, TRIM2, NAP1L2, SLC22A17, KCNH2, MYCT1, GDAP1, NMD3, MID1, FLT3, SEPTIN7, EPB41, BTBD8, PARVA, GULP1, MXRA7, FZD3, ACTR3B, IL2, GLT8D2, NEDD4L, KIF26B, PID1, ANXA11, GRIK1, RFPL2, ZFR2, MAP1B, ANXA3, VPS13D, GNB5, LGALSL, PLXNA1, CD207, ENTPD3, SEC62, CHRM3, BPHL, NBPF11, MOCS3, ATP2B3, NPTN, FARP1, CAMK1G, TRAPPC2, OBSL1, NRP1, TRIM32, RYR2, WDR91, EPHA1, WDR59, DBNDD1, PLCB1, KLHL29, ADAMTS3, HABP4, RPL7A, HOOK1, ATL2, WNT16, FGF13, FOXG1, MOAP1, HERC3, BNIP3, RXRB, SPRY4, PDE4A, LMO3, SYNPO, PRSS16, SSTR1, PLCB4, PPM1F, SLC12A5, RPS23, OAT, SLC9A7, ADARB1, UTRN, NPY1R, AMPD1, FBXW11, KIF3C, TSPAN12, B3GALT2, CA4, CNTN6, CNR2, PDK2, PLXNA2, ATRNL1, SPTAN1, TEF, TAC1, ARHGAP44, ABCB4, SLC26A4, CDON, MTCH1, CLSTN1, FAM162A, SMARCD3, CD1B, TRA2A, GLRB, BEND5, NPTXR, CUX2, TPBG, MT-ND5, HNRNPR, SOCS2, CHGA, CNGA1, ALDH5A1, KRT18, FSCN1, AQR, GDI1, LPL, SYT1, PLN, EGFL7, GJC1, NR2F1, NPY5R, ZNF365, SIRT4, IL7R, APPL1, NOTCH3, ISLR, MAPK11, SEC63, RARG, NAP1L3, NR1D1, ADGRA2, KLHL3, TMEM35A, CAPRIN2, ITGA9, FAN1, UQCC1, OGA, CYP26B1, GRIP1, RHBDL1, SKP1, CHST1, EFNA5, CSRNP3, NUDT11, RASAL2, SLC38A2, SERINC1, MARCHF6, RGS7, LY6G5C, MCF2, KDM5B, CD1C, F13A1, MED31, PRKCB, PTPN12, L1CAM, RAB3B, ELOVL4, SLC16A10, SMURF1, CARMIL1, OSBPL10, PEX11A, ZC2HC1A, TSC22D1, ABHD2, ITIH5, SPOCK3, MAP2K1, CAMSAP2, CNTNAP1, TUSC3, PGLYRP4, RAB11FIP5, GPD1L, OLFM1, PBX1, PCYOX1, GRTP1, GLCE, NAV2, ADTRP, IGFBP6, ITPR1, SLC22A3, CALHM2, VIPR1, TRIB2, PLXDC1, B3GALNT1, RPS20, RNF41, USP9X, ATP2B1, CDH18, JADE2, LSR, PDE2A, ZNF423, KL, GALNT11, STARD13, OLFML2A, AP2A2, GABBR1, CLOCK, RERGL, SATB1, TIMP4, HGSNAT, CISH, SLC39A6, ZNF638, EPHA4, CORO2A, CAMKK2, PPEF1, DNM1, SLC7A8, CACNB2, APBA2, TINAGL1, PINK1, TIAM1, LZTFL1, TTC9, NFATC4, CNR1, CAMTA2, CRK, RASIP1, RAI2, PIK3R1, PTPRT, TMX4, ISCA1, PNMA8A, HIVEP2, DIRAS3, PAFAH1B1, LPAR2, CERK, MAPK8, RPL3, CADPS2, ATP5PD, PDE5A, MAST4, NR2F2, FLT1, NBL1, ALDOC, SVEP1, ABCC8, SEMA3A, CCL22, SGSM3, GAD1, TRIO, ANKRD46, RAB3GAP2, REEP1, SCGB1A1, TOMM20, LEPR, TACC2, USP20, HGH1, PCMTD2, SV2B, MBOAT7, PCSK6, NCKAP1, RPL8, ETV5, NRIP3, CHN1, EPHB6, BMP6, NAGPA, FBXW7, ZC3H14, METTL8, STMN3, PCLO, CHRDL1, CHST10, FAM169A, PRNP, PDE7B, SPRED2, TUBGCP3, EIF2AK1, SULF1, CD200, MTUS2, ZNF529, HSD11B2, DGKI, IL23A, TOMM7, AKR1C1, CKAP4, TCAF1, RYK, PDZRN3, FBXL15, NEFL, RIMS2, RAP1GAP, CRHBP, IFT38, DKK2, ZBTB18, DRP2, CCL14, HSPA12A, SLC23A2, ENY2, IFNAR1, SORBS2, MAB21L1, KCTD15, OPCML, AFF3, MIA3, COX7B, NELFA, PKIA, CCDC68, RASA1, FAM117A, ARHGAP32, NEUROD2, IGSF3, GABRA5, N4BP3, MTCL1, NRXN1, GUCY1B1, LIN7B, RGPD4, DYNC1H1, SREK1IP1, BCL2L2, EDN3, OTUD3, KLF8, ETV1, CDC42EP3, CAMK1, FGF12, SNRPN, PLVAP, PARM1, EXTL1, KDM5C, CCR8, WDR47, NCOA3, WASF1, ZNF10, DOP1B, PRDM5, KIRREL1, NELL2, STXBP1, ACVR2A, BCL11B, PDE3A, SLC41A3, CDK20, BCAN, PHLPP2, LUC7L, GPHN, ZNF467, POU6F1, UBL3, SH3YL1, TNFSF11, APP, BBS5, PNISR, ADGRA3, EPHB3, GP1BA, PEG3, HOXC10, ETV3, NLGN4X
Column: pgen.1004173.s003.xls-HIV-DOWNREGULATED

Genes (907): RARRES2, PDCD4, GFPT1, TUBB2A, PLXNA1, LGALS9, ADGRA2, GMFB, TCEAL9, MRC1, AKAP12, CD47, COTL1, AGFG1, DDAH2, SLC38A6, HSBP1, PELI1, MMP2, TUBB4B, MCUB, SNRPF, CPM, HYOU1, DCN, DCLK1, DPT, ADAR, LYN, MSN, MYL4, COX6A1, E2F8, MAP4K4, INSIG1, CYRIB, ALDH1A3, SPATS2L, HEG1, ZNF83, PLAGL1, GAS7, RECK, PFN1, TCF12, ATG3, DCHS1, SNX7, PLOD3, CD248, SND1, TMEM45A, GALNT7, NCAM1, DSTN, FRZB, ARL6IP1, MYH9, CALHM2, ENPP2, RAI14, FN1, BID, CSNK1G3, VAMP8, COL1A2, PANX1, PRR16, LAMC1, TUBB, STAB1, TRAM1, RCN1, ITGAE, VCAM1, DYNLL1, RIT1, PLPP1, SGCE, TLR7, STMN2, PLD3, MSRB1, USP18, MAD2L1, COL15A1, ITM2B, EFHD2, RFX5, CKS2, S100A4, ACTB, COA4, TNFAIP8, CDO1, WIPF1, IFITM3, TGFB1I1, TIMP1, HEY1, SERPINI1, CTSB, HLA-DRA, TMEM165, VSIG4, SRPX, PENK, SEC24D, AKT1, MEX3C, DACT1, RASSF4, CCDC90B, ELOVL5, ZNF556, LUM, S100A11, PLOD2, TULP4, CALU, YWHAH, ADAP2, PEG3, DNAJC25, SWAP70, NME2, MAN1A1, HEXB, EFEMP2, TRAF5, LSP1, AKAP13, ECM2, CDC14B, NCF4, KANK2, GPC1, SLC43A3, HSD17B11, CDR2, ASAH1, C1RL, FKBP14, DOCK2, EMP1, MYL6B, ITGB1, CD81, GPSM2, PRKCH, GMFG, STK26, CFHR1, SNX6, LYZ, LAPTM5, STX2, ZNF217, MACF1, KIF13B, RHOG, FAM13B, CILP, GNAI3, PTTG1IP, FCER1A, TMEM176B, MVP, PALM2AKAP2, CFI, HLA-DMB, ARPC5, GMIP, MS4A4A, SLC12A7, NTAN1, ERBB3, PON2, NAA38, YWHAQ, FKTN, RPL28, ARMCX2, PRKACB, ANXA4, CSF1R, IFNGR2, MAST3, SPG21, CLIC4, IFT20, IL33, ALDH3B1, LCP1, HSPG2, MFSD1, RGL1, MYH10, S100A13, LMNA, PLSCR1, MAN1C1, LSM1, HCK, SYNE3, ADA2, ATP10D, UXS1, SERPINH1, PLS3, FAM171A1, TIMP2, COMMD8, TPSB2, MDFIC, JAM3, PLK2, SOX12, A2M, PYCARD, HTRA1, MAGED2, SRSF8, CSRP3, MAGEH1, TNS3, THBS1, GRAMD2B, COL4A1, LIMA1, GTF2H2C, MCUR1, AXL, CD163, GOLPH3, ACTA2, CTSS, HSD17B10, COLEC12, SCO2, GPR137B, GOLGA8A, TGFBR2, BZW1, CDH11, IGF1, MAP3K5, COL3A1, C4A, CYFIP1, MYH3, ELN, F13A1, SLC9D1, DPP3, PAPSS1, PTPRE, SLN, CRIP1, ICMT, SULF1, CHPF, CTSO, OLFML2B, SEPTIN8, HLA-DMA, RBP1, CTDSPL, ISLR, APOC1, ZEB2, GNA15, MEST, MYH8, CYB561, PROCR, VIM, UCHL1, PTPRD, TNFAIP6, ARB2A, HSPB3, TAX1BP3, EXOSC7, TIMM8B, SRGAP2, JAM2, TGFBI, PRCP, IRAK1, PDGFRA, ARHGDIB, CHRNA1, TUSC3, ATP1A1, LPAR1, GUK1, PPIC, FGFR4, NNMT, RPL3, CKAP2, ACTC1, BTG3, GPC4, RPL18, FOLR2, TUBA1B, HLA-DQA1, CDKN3, TMEM14A, SCPEP1, CALD1, SCRN1, SERPINE2, TUBA1A, SLC25A5, MARCKSL1, DAG1, HOXB2, DAPK1, PKD2, NOVA1, ARF3, FBN1, ST6GALNAC4, TWF1, IFITM1, CASQ2, COL4A2, QTMAN, PLEKHA4, CFB, GGCT, CCND2, PPP4R1, PARP12, DOCK10, ID2, MAGED1, MFAP4, MXRA8, IFI6, CTNNB1, SLC7A1, SH2B3, FCER1G, CBR1, SFXN3, ALCAM, POSTN, SPON2, MELK, MGAT2, MYL12B, ATM, TAGLN2, EVI2B, CRIP2, COX7A2, IFI44L, TFPI, C1QTNF3, CDC42SE1, KDELR3, RUBCN, EPB41L3, LGALS3BP, COL18A1, GLIPR1, PRDX4, CHFR, NID1, LOXL1, LRRC17, ARHGAP6, PEG10, ZMYM6, TRIM38, GRN, KDELR2, FAM111A, OGN, MYO1B, MYOG, PLAU, CXCL12, SP100, THBS3, HLA-B, KLF5, SHLD2, IDH1, CLEC2B, ACTG1, RGS2, MYBPH, EVI2A, ARHGEF9, HLA-C, ITGBL1, CD58, PLA2G4A, SDCBP, LILRB5, COL1A1, TMSB10, OXCT1, FRMD4B, LOX, VMP1, LAMB1, TYROBP, NAV2, LCP2, LASP1, VAT1, RNASET2, SLC30A1, TM9SF2, CORO1A, PLEKHA5, RAP2B, SHC1, TXNDC5, RBBP4, TNFRSF1B, APOE, RRBP1, ITGAV, PNRC2, NBL1, DOK2, RBM3, NAP1L3, PBX3, PPT1, THY1, FAM110B, CAPN6, RDH11, FMO1, DLK1, ADAM9, COLGALT1, LRRC59, CYRIA, GPC3, H2BC12, MLLT11, MTCL1, PLAT, PDGFRL, PJA1, CMTM6, TP53I3, POLR2G, GJA1, SYNC, FAR2, TPBG, CSTB, TNNT2, SEC31A, IRF8, LPAR6, VKORC1, FZD10, VCAN, CPQ, SRI, ATP1B3, PTPRK, YEATS2, NBPF3, TPSAB1, PCOLCE, IL17B, TSPAN6, UCP2, CNIH1, RND3, GNPDA1, ADAM10, B2M, SHTN1, EMP3, MGAT1, TMED9, ADAMTS5, SLC12A8, TENT5A, NPR2, TSPYL4, DAB2, ARF4, ADD3, MICAL1, ALG5, DDAH1, FAM3C, PTPN12, YWHAZ, RRM2, CHPT1, DDR2, HNMT, THBS4, FARP1, SLC22A4, CYP2J2, CD44, LILRB2, PXDN, NOTCH2, MARCKS, FCGRT, SIGLEC1, CD99, ITGAM, THEMIS2, HSPA6, EVL, KNTC1, SFRP4, FCGR2A, NMI, DDX39A, DKK3, ITGA6, SPATA2L, HSPB2, EFHC1, TXNL4A, ZMPSTE24, MRC2, HLA-A, MX1, CPPED1, ATP2B4, IL10RA, SEC61B, GRB2, NRP1, TUBB6, SLC25A24, TXN, PLBD1, ADIPOR1, TRIM22, GNAQ, KIF2A, ANKS1A, MNDA, PLTP, C5AR1, FKBP11, BUD31, ARHGAP15, SELPLG, CREB3L2, GOLGA7, IL13RA1, AGT, CAVIN3, C1R, SMPX, MCRS1, ITM2A, OS9, TP53BP2, DDN, RPL13A, CLEC10A, GPNMB, BEX4, VWA5A, NTRK2, ASPN, JPT1, ARHGEF17, CKLF, TTLL5, GNG12, CNIH4, SEC61A1, ADCY7, CSK, S100A10, GAS1, ITGB2, UBE2J1, SLC7A7, HSPA5, IL4R, FAT1, ARMCX1, TSPAN13, IGFBP4, CAPN2, CLTC, CHSY1, ANXA2, TMED3, NCALD, PLXNC1, EZR, SEC63, WEE1, CFL1, CYB5R3, APLP2, IL1R1, CD37, RABGAP1L, COL5A1, SAT1, FYN, EYA1, IGSF3, GGPS1, FSTL1, TBCB, ZMAT3, MID1, TMEM123, SPOCK1, MFHAS1, TACC1, REEP1, WLS, P2RX4, ELK3, C3, LHFPL6, CCZ1, THBS2, CLEC11A, NAV3, DENND5A, PIP4K2A, CSGALNACT1, HIF1A, CPA3, CYP51A1, LAMB2, PLA2G2A, ACTR3, MAN2B1, ESYT1, HLA-DQB1, CHRDL1, LILRB3, DMXL2, SNRPB2, PARVA, E2F3, C1QB, SLC25A15, TMEM176A, LHFPL2, DENND2B, CREBL2, COL6A2, LGALS3, MGP, AGPAT5, ACTN1, LIPA, ANXA5, RTN3, SEC61G, CD9, SLC25A6, LY96, PLVAP, COL6A1, ATP6AP2, IFI44, ATP9A, FBLN1, RCAN1, FLRT2, TUBB3, LST1, CPVL, PLA2G7, CXCR4, JAG1, PABPC3, COL14A1, LOXL2, SACS, ATP1B4, TRIM14, CFH, NPTN, RAP2C, MATN2, PLAAT4, WWTR1, RUNX1, MPI, MAPRE1, HLA-F, TUBA1C, DONSON, RSU1, TNFRSF21, BTN3A3, ARPC1B, TMEM43, CD63, EVC, IQGAP2, IFI16, SH3BGRL3, EPHA3, NES, SSR4, PDLIM4, SERPING1, MAGEF1, IL10RB, SRGN, RAB31, NDN, LAPTM4A, C3AR1, MCTS1, CYBA, CHN1, LIMCH1, ACTR2, CYBB, GPM6B, ROBO1, TSPO, FAM216A, MXRA7, CALCRL, DAAM1, CHIC2, SERPINF1, NRXN2, KLHL2, RPS6, APOBEC3F, EHD4, CSTA, NT5E, HLA-DPA1, MXRA5, IGSF1, IFIT1, DDX5, CDC25B, COL5A2, BLTP3B, PPIH, PLXDC1, ALOX5, BEX3, PRMT2, SERP1, FKBP1A, HACD1, IFITM2, DNMT1, BGN, AHNAK2, LGMN, RPL11, PGLS, RASSF2, FLNA, KCTD12, TM9SF3, RNF130, C1S, KAZALD1, ELOVL1, CTSK, DEGS1, OPN3, C1QA, SLC35A5, RAP2A, TRIP4, EEF1E1, UBE2S, S100A6, PRSS23, RECQL, TRPS1, ITGB1BP2, PDIA3, PPIB, MBD2, PABPC1, STAT6, SRPK2, ZNF652, RTL8C, KCNJ8, GEM, TIMCC, RAB8A, FAP, SERPINA3, STK39, SNAI2, PRUNE2, SSR2, CAP1, UGCG, RNASE6, ACSL4, TYMS, UBE2L6, FGL2, NPC2, MAP3K7, MYOF, CETN2, PDIA5, LGALS2, CD302, SLC39A6, TNC, NPM1, NFIB, PSEN2, PLSCR4, ACP5, ZNF222, CNN3, MAP1B, TXNDC9, DPYSL2, SELENOP, MYD88, STN1, DTX4, SKP2, SH3BGRL, BASP1, TIAM1, TAF2, COL6A3, HDAC9, STK38, IFFO1, PIEZO1, EBF2, CSGALNACT2, RCBTB1, DNM1, CDKN1A, TRO, ANXA1, NREP, SPARC, SMS, PROS1, DBN1, MYL5, CKAP4, PLEK, TNFAIP2, SPP1, PTBP1, YIPF5, TSPAN12, EPS8, CD74, CCN2, SLC2A10, PREPL, MS4A6A, SPON1, TDO2, NID2, GLT8D1, LRFN4, PROM1, OGFRL1, ASAP2, PLXND1, CTSC, SPTAN1, PTPRC, IFT25, TGFB1, AHR, COL16A1, CD14, PPFIA4, TPPP3, PLXNB2, NAGK, TMX2, MAL, EFEMP1, GLT8D2, MANF, BTN3A2
Column: pgen.1004173.s003.xls-Dystrophya-UPREGULATED

Genes (786): DHPS, PLEKHF1, DUSP26, ATOH1, FAN1, HABP4, HYI, FNBP1L, CALM3, CLCN1, ANKZF1, HIRIP3, CLIC5, CEACAM1, PARD3, CHD1L, CAMSAP1, THUMPD2, NEK7, NFATC1, ABHD4, GCLC, ALPP, MXI1, UVRAG, PARVB, DEK, MTERF4, ART3, DGAT1, CDX4, PBX1, HOXA7, ZFAND3, ITGB4, ILF3, ZNF134, RTN2, PEBP1, SERPINB3, ULK1, TRIM13, H3-3B, CNTFR, AMPD1, THAP3, GMEB1, FOXRED2, TPP2, UIMC1, TRIM24, TST, PIGZ, SLC38A4, DRC3, RAD50, UGT2A3, SECISBP2L, GSTM2, MPPED2, ZNRD2, MCPH1, CPSF7, RPRD2, CEP104, PNPLA4, SGTA, PPP3CC, ALDH1L1, ARFGAP2, CFAP46, ZC3H7A, ANXA7, CGRRF1, ACSM5, UBFD1, SHMT1, MT2A, UBL4A, RSPH14, HOXC10, CAPN11, NRIP3, PRKAB2, PLAAT1, CYLC1, WNT4, CYP19A1, PYGM, FOXO1, ANKRD46, GID4, SNRNP35, MIOS, TRMT1L, PITRM1, CBLL1, MALT1, HS6ST1, TSC22D3, ZBTB17, COA7, ARHGEF7, SIVA1, SLC7A8, BLVRB, TIMM17B, KPNA3, PSMC5, CHCHD7, PFKFB1, ADAM11, NDUFS7, IRX5, NR5A1, TUBGCP2, CAD, VSIG10, ZNF174, BDH1, THOP1, SLCO1A2, ALDH6A1, TSC22D1, NFE2, HDAC4, AFF1, AXIN1, POU3F3, FHL3, MRPL48, PTPN14, TEKT2, PEX14, SLC39A4, CAMK2G, H2BC13, MLXIP, TLL2, SLC19A2, COA1, MFN2, TOM1, TOB2, RGS12, RNF220, RNF128, FABP6, BRDT, SPSB1, ITCH, DHRS3, CHRNB1, VPS33A, EGLN1, RHOD, ZBTB33, PHKA1, ECHDC3, DCUN1D4, FASTKD4, MBD1, SPINK2, SPSB3, TFIP11, HBP1, ATG9A, PILRB, DNAJC12, H1-10, CRYAA, ALDH5A1, OSBPL9, FBXL18, ENDOU, MAP9, REPIN1, PRODH, PLCL1, AANAT, MYOZ1, PFKM, TNIK, TXNIP, ICE1, H2BC17, PRICKLE3, MAP3K1, GHR, ASB8, RNF123, ELAC2, CLIP4, SYNGR2, RPL38, MMP7, NASP, AVP, DHX35, UBTF, CRLF1, KDM6A, DCUN1D2, KCNJ12, PER1, ZNF91, FKBP5, KCNK12, RRM1, SH3GLB2, CA4, GPD1L, DEPTOR, MRPL49, ADGRA3, CFLAR, CES3, CCDC85C, ABCC8, SMPDL3B, RORC, SLC2A4RG, EPM2A, CACNA1S, MTHFD1, FABP2, ASCL1, ZNF862, FOXJ3, CRAT, DDX19A, KHDRBS3, BCAS3, SLC43A1, AHDC1, KLHL22, FBXO46, PAF1, CUL5, TFEB, NECAB3, EZH1, ZNF394, PLA2G6, SGCA, MKNK2, PACS2, MED28, GPATCH8, GORASP1, NUP210, ATP5F1D, MSX2, DNAJA3, ST3GAL5, KLHL21, SOX14, TIMP4, YBX3, CTDSP2, MYT1, MC5R, SPTB, WDR33, STIM1, PIAS4, UNKL, EIF2S2, PDLIM2, RPP38, RYR1, CHAD, TBX1, SAMD4A, MT1H, MAP1S, ZXDA, UBE2G1, RRAGB, DNASE1L1, GGA2, ANKLE2, EIF2D, PHKG2, CXXC4, DHTKD1, ACOT8, ECI2, MPST, ACP6, NDUFB11, E4F1, TUT4, STAG1, CD19, E2F2, KAT8, SART1, MAPKAPK3, GTF2H4, EIF2B2, USP25, BCL7A, GBF1, FTCD, ARNT2, DVL1, SDR39U1, ZER1, TELO2, MYBPC2, STARD7, PUS3, MLX, INSL6, CPS1, ZNF79, MAPT, H1-2, SAP130, NRDC, RORA, CLK4, ENTREP2, VPS4A, RIC3, EDC3, ACTR1B, EIF2B5, NR1H2, MAP2K6, KLHL26, CLDN3, PGM1, CCDC25, AGMAT, PHF10, PDLIM1, NOC4L, DLGAP4, GTF2IRD1, HMGCL, NPHS1, ZHX2, HSPA1L, MROH7, PPY, CA5B, PARP16, BAG6, OSBP, IL5, ASXL1, PAFAH1B3, NR2C1, SNIP1, WNT6, DCXR, NFIX, ZNF10, MAP4K3, RPP14, ZNF24, TRIM39-RPP21, PTCD3, LRRC2, PYGO1, SLC7A2, POLDIP3, ACTR1A, RMND5B, MID1IP1, HBQ1, RNF114, SPANXC, BRSK2, WBP2, MYBPC1, MAOB, GRIK4, NLRX1, USP21, POLDIP2, HDLBP, TBC1D4, COL4A3, ZNF16, IMPA2, FAM120C, ABCA4, UBAP1, CALCOCO2, MCHR1, SMPDL3A, LGR5, MNAT1, UBN1, GLYR1, RXRA, ECHDC2, SKIC2, CHRNB3, ZNF768, GPD2, SCN1B, UNC13B, ARHGAP26, UBE2L3, GAS2, RBFOX1, DDI2, ATG2A, KLF10, H1-0, SPECC1L, RAF1, TGM5, MAN2A2, SLC25A38, PAGE4, TRMT1, MRPS15, BYSL, ABCF1, FKBP4, ABCA5, MORC2, UCKL1, HTR4, PRELP, CTNNBL1, FLII, HSD11B1, TOP3B, ERBB4, AKAP8, IPO7, CKM, TMLHE, MCM7, ATP6V1H, PTOV1, CYTH1, PARPBP, LPIN1, GCDH, POLL, TCEAL2, RHOBTB1, ACSF2, WDR47, PRIM1, HSPBAP1, UPP1, MAP3K3, VRK3, CENPT, UBIAD1, TRIP10, BRAP, SMAD3, SYMPK, PIK3R1, ZNF672, QPCTL, PDK4, LMOD1, PRKAA2, KANSL3, NPEPPS, KHSRP, ALDH2, PRRC2B, SPIDR, MT1X, ZMYND11, GOLPH3L, EPHX2, SQSTM1, CNNM3, GMPR, EXOSC9, ZBTB16, KLK5, BARD1, HPN, WDR73, ZXDC, ZFAND5, ZNF593, PRDM12, TRIM46, SATB1, BTG4, STK25, AP4E1, PEX13, UBC, BEND5, CEBPD, TRIM32, PGAP4, LRRC20, STAT5B, GPS1, SNX19, CITED2, IGBP1, MN1, NOC2L, ARHGAP10, GREM2, MYBBP1A, ANXA13, TOM1L2, CUL1, ANOS1, MAN2C1, MINAR1, URGCP, PSMD3, IPO8, UBB, AKAP8L, DENND4B, FAM53C, ABCB4, NR2F6, SNAPC5, SOX17, MDH2, RHOB, CLPTM1, MAFG, FGF8, RMND5A, PEX11A, PRKCE, MAP3K14, SPR, AMDHD2, NR1D1, PXMP2, YIPF4, ZNF821, DCTPP1, PAFAH1B1, PCNX2, ADCY9, CS, CTH, PCNT, CAMTA2, KEAP1, H2BC5, TMEM140, EIF4B, SUPT5H, ATP1A2, AMELX, CRNKL1, FOXN2, PLA2G4C, CEBPB, RGS9, AGR2, MAU2, RAD23A, HARS2, ST13, POLRMT, TMEM94, SLC22A2, OSBPL11, H1-3, ABCF3, MYH11, TEX30, PDE4D, FAF1, CBX7, UPK3A, GPT, PCBP1, RAD52, PAM16, OPLAH, TJAP1, FAM90A1, MACROD1, POLR3E, PDS5B, PRPF6, MUSTN1, VEZF1, SCAMP1, CLTCL1, SLC29A2, DCTN4, PHKA2, RAP1GAP, SLC22A3, TMOD1, ALDOA, ADGRB2, OSBPL1A, PFKFB3, AQP4, PCSK2, MT1F, LRRC47, ZNF282, LIG3, PMP2, APEH, TOR1AIP2, NEK9, RPL3L, RPS6KA5, EIF3B, JUP, SSRP1, SUPT6H, AIPL1, TMEM222, MSRB2, PXMP4, SESN1, USO1, AGO4, MRPL2, KIR2DL3, ZNF274, FHOD1, ZNF771, MRM3, RSAD1, KDM5C, OR2J1, AP3S2, PTCD1, ARAF, CALCOCO1, VAPB, FEN1, MEGF6, HSF1, MAST2, ACTR5, PRKAR2A, COX10, SIRT4, CDKN1B, MAPK14, NIBAN1, CA2, NAP1L4, ADSL, SCN8A, PCDHGA2, MRPL40, RPA1, CNKSR1, ANXA3, RXRG, SOX13, FOXO3B, MRPS2, TRPC4AP, SQOR, PRDX6, EIF4A2, VEGFD, AIFM1, INSR, CSDE1, FABP7, VPS11, DLST, AZU1, PHYH, TRIP11, DMD, ARTN, NUDCD3, RSRC1, NSFL1C, CDC34, TSFM, SLC22A5, GAMT, EEF2KMT, BCL2, GLUL, COQ8A, CRYBA2, INHBB, DDRGK1, HOXA3, SLC37A4, ACACB, ZFHX3, AFG3L2, GABRA2, DHCR24, PRDM10, SPHK2, CAMK2B, SAA4, DCAF8, PTPRU, EIF4EBP1, PPP1R1A, FBXL4, AMPD3, TXNL4B, ACADL, CHAF1B, POP7, SF3A1, TACC2, CYP4B1, LRFN3, UBXN6, SLC47A1, BMAL1, UBAC1, TBC1D17, PRKCQ, PPP1R8, PIH1D1, MITF, AGPAT3, CD38, EEF1A2, ATP2A1, FOXO3, NTSR2, CTCF, CDK11B, ZNF195, CREBBP, EPS15L1, EMC9, MYOC, BCL2L10, TSPAN8, ADRM1, MLYCD, H4C8, DDX23, UBE2D4, XPA, ALDH7A1, PCDHA5, DGKQ, PKD1, SAMM50, UCP3, OGDH, GUCA1B, EDA2R, GPD1, RRS1, GRB10, DUS1L, MBP, FAM50B, BCL6, SUOX, CEP72, ZNF711, CRY2, SSX7, PRPF8, WNT1, LRP1B, NKAIN1, LRRC61, TRAPPC12, PANK4, RPAP1, TMEM120B, ZNF586, CLDN15, PCYT2
Column: pgen.1004173.s003.xls-Dystrophya-DOWNREGULATED

Paper: PMC3930576 (part 4 of 9)
